Paper: PMC12444084
Source: Rummagene, which extracts columns of genes from supplementary tables. Genes are given as human symbols even where the study used another organism, and not in the table's order.

Column: jbm-25-863.nxml-Table_2-Gene_human
Genes (9): CLCF1 CLEC11A COQ10A FADS1 FKBP15 GAPDH NICOL1 SNED1 TTLL6
